Paper: PMC8901878
Gene lists read by software from the paper's tables and supplementary files (Rummagene). Names were converted to human gene symbols, whatever the organism studied; row order is not kept.

Column: jkms-37-e55-s001.doc-0-Genes
Caption: cDNA Synthesis Kit (Bio-Rad, Hercules, CA, USA) (The primer sequences are listed in the **Supplementary Table 1**)  Supplementary Table 1Primer sequences of real-time polymerase chain reaction
Genes (5): NDUFB3, SDHB, ATP2A2, GAPDH, NDUFB5
